Paper: PMC3288051
Source: Rummagene, which extracts columns of genes from supplementary tables. Genes are given as human symbols even where the study used another organism, and not in the table's order.

Column: pone.0031927.s004.doc-0-Gene; pone.0031927.pdf-1-Unnamed_2
Caption: waist and hip circumferences were also similar for PRS. Shown in Figure S1 and **Table S2**  Loadings, P values, indirect and overall effects of 12 SNPs and PRS on BMI, waist and hip with adjustment for sex and age.(DOC)  Click here for additional data file
Genes (12): BDNF, ETV5, FAIM2, FTO, GNPDA2, KCTD15, MC4R, MTCH2, NEGR1, SEC16B, SH2B1, TMEM18
